Gene lists read by software from the paper's tables and supplementary files (Rummagene). Names were converted to human gene symbols, whatever the organism studied; row order is not kept.

Genes (948): A1BG, A2M, ABCD3, ACADVL, ACAT1, ACLY, ACO1, ACOT7, ACOT9, ACSL3, ACTA2, ACTB, ACTBL2, ACTC1, ACTG1, ACTL6A, ACTN1, ACTR1A, ACTR2, ACTR3, ADAMTS1, ADAMTS15, ADAMTSL1, ADAR, ADD1, ADH5, ADK, AEBP1, AFM, AFP, AGRN, AHCY, AHNAK, AHSA1, AHSG, AIMP1, AIMP2, AK3, AKR1C1, AKR1C2, ALB, ALDH18A1, ALDH1A3, ALDH1L2, ALDOA, ANGPTL4, ANKRD40, ANP32A, ANXA1, ANXA11, ANXA2, ANXA5, ANXA6, ANXA7, AP2A1, AP2B1, AP2M1, AP3B2, APEX1, APMAP, APOA1, APOB, APOC3, APOE, APRT, ARF3, ARF4, ARHGAP1, ARHGDIA, ARL1, ARL6IP5, ARL8A, ARPC1A, ARPC1B, ARPC2, ARPC3, ARPC4, ARPC5, ART1, ASPH, ATAD3C, ATIC, ATL3, ATP13A4, ATP1A2, ATP2A2, ATP5F1A, ATP5F1B, ATP5F1C, ATP5MF, ATP5MG, ATP5MK, ATP5PB, ATP5PD, ATP5PO, ATP6V1B2, ATXN2L, BAG2, BANF1, BAZ1B, BGN, BMP1, BPGM, BRD9, BTF3, BZW1, C1QBP, C3, C9, CALD1, CALM3, CALR, CALU, CAMK2D, CAND1, CAP1, CAPN2, CAPNS1, CAPRIN1, CAPZA1, CAPZA2, CAPZB, CARM1, CAST, CAV3, CAVIN1, CAVIN3, CBR1, CCDC80, CCDC88A, CCK, CCL20, CCN1, CCN2, CCT2, CCT3, CCT4, CCT5, CCT6A, CCT7, CCT8, CD44, CD55, CDC42, CDK2, CEBPD, CENPV, CFAP100, CFAP157, CFI, CFL1, CFL2, CHD4, CKAP4, CLEC3B, CLIC4, CLTA, CLTC, CMAS, CMPK1, CNIH4, CNKSR2, CNN1, CNN2, CNN3, CNNM4, CNOT12, COL12A1, COL16A1, COL18A1, COL1A2, COL22A1, COL3A1, COL4A1, COL4A2, COL4A3, COL5A1, COL5A2, COL6A1, COL6A2, COL6A3, COL8A1, COLGALT1, COMP, COMT, COPA, COPB1, COPB2, COPE, COPG1, COPS8, CORO1A, CORO1B, CORO1C, CORO2B, CPA1, CPB2, CPN1, CPNE1, CRIP2, CRYAB, CSDE1, CSE1L, CSRP1, CTNND1, CTPS1, CTSB, CTSL, CUL4B, CXCL12, CXCL6, CYB5B, CYB5R3, DARS1, DBN1, DDB1, DDOST, DDX1, DDX17, DDX18, DDX19B, DDX3X, DDX5, DEK, DHX15, DHX34, DHX9, DLAT, DLST, DMBT1, DNAH2, DNAJA1, DNAJB4, DNAJC10, DNM1L, DPM1, DPYSL2, DPYSL3, DST, DSTN, DYNC1H1, DYNC1I2, DYNC1LI1, DYNC1LI2, DYNLL1, ECHDC1, ECI2, EEF1A1, EEF1G, EEF2, EFEMP1, EGFL7, EGLN3, EHD1, EHD2, EHD3, EHD4, EIF1, EIF2S3, EIF3CL, EIF3D, EIF3I, EIF4A1, EIF4A3, EIF4G1, EIF4G3, EIF4H, EIF5B, ELOB, EMILIN1, EMILIN2, EML6, ENAH, ENDOD1, ENO1, ENO3, EPB41, EPRS1, ERGIC1, ERLIN1, ETFA, EWSR1, F2, F5, FAF2, FAM114A1, FAM120A, FARSA, FASN, FBLN1, FBLN2, FBN1, FBN2, FERMT2, FERMT3, FGF2, FGL2, FHL1, FHL2, FHOD1, FKBP10, FLNA, FLNB, FLNC, FN1, FNDC3B, FSCN1, G0S2, G3BP1, G6PD, GALK1, GALNT1, GALNT2, GANAB, GAPDH, GAR1, GARS1, GBE1, GBF1, GC, GDF15, GDF6, GDI1, GEMIN2, GFPT1, GGACT, GIT1, GLG1, GLUD1, GNA14, GNAI2, GNB4, GNG12, GORASP2, GPX1, GPX3, GRHPR, GSN, GSTK1, GSTO1, GSTP1, GYS1, H1-0, H1-1, H1-10, H1-2, H1-4, H1-5, H2AC21, H2AX, H2AZ2, H2BC18, H2BC21, HABP2, HADHA, HADHB, HAPLN1, HBD, HDGFL3, HDLBP, HGF, HINT1, HLA-B, HLA-C, HM13, HMCN1, HMGA1, HMGA2, HMGB1, HMGB2, HMGN1, HMGN2, HMGN3, HNRNPA0, HNRNPA1, HNRNPA2B1, HNRNPA3, HNRNPAB, HNRNPC, HNRNPD, HNRNPF, HNRNPH2, HNRNPH3, HNRNPK, HNRNPM, HNRNPU, HP1BP3, HSD17B10, HSD17B12, HSD17B4, HSP90AA1, HSP90AB1, HSP90B1, HSPA5, HSPA8, HSPA9, HSPB1, HSPB6, HSPD1, HSPE1, HSPG2, HTRA1, HTRA3, IARS1, IDH2, IFI16, IGF2, IGF2BP3, IGFBP2, IGFBP3, IGFBP4, IGFBP7, IKBIP, IL1B, ILF3, ILK, IMMT, INF2, IPO7, IQGAP1, ITGB1, ITIH2, ITIH3, ITIH4, KDELR2, KHDRBS1, KHSRP, KIF5B, KLC1, KLHL40, KNG1, KPNB1, KRAS, KRT1, KRT10, KRT18, KRT2, KRT7, KRT9, KTN1, LAMA1, LAMA4, LAMA5, LAMB1, LAMB2, LAMC1, LARS1, LASP1, LDHB, LGALS1, LGALS3, LIMA1, LIMCH1, LIMS1, LIN54, LIPG, LMAN1, LMNA, LMNB1, LMNB2, LMO7, LOX, LOXL2, LPP, LPXN, LRPPRC, LRRC17, LRRC59, LTBP1, LTBP4, LTF, MACF1, MACROH2A1, MACROH2A2, MAFF, MAGT1, MANF, MAP1A, MAP1B, MAP1LC3B, MAP1S, MAP4, MAP7D1, MAP7D3, MARS1, MATN2, MATR3, MDH2, MECP2, MEST, METAP1, MFAP2, MFGE8, MGP, MGST1, MGST3, MMP1, MOGS, MPEG1, MPRIP, MREG, MRPS11, MSN, MT1X, MVP, MYADM, MYCBP2, MYH10, MYH14, MYH7, MYH9, MYL12B, MYL6, MYL9, MYO1B, MYO1C, MYO1D, MYO1E, MYO5A, MYO6, MYOF, NACA, NAMPT, NANS, NAP1L1, NARS1, NDUFA13, NEFM, NES, NEXN, NFIX, NIBAN1, NIBAN2, NID1, NID2, NLRP14, NME2, NMT2, NONO, NOP56, NOP58, NPM1, NQO1, NT5E, NUCLEOLIN, NUDC, NUDT21, NUMA1, NUP35, NUP62, OAT, OCIAD2, OLA1, OSTC, OTOF, OTUB1, OXSR1, P4HA1, P4HA2, P4HB, P4HTM, PA2G4, PABPC1, PAFAH1B2, PAICS, PALLD, PAPSS2, PARP1, PARVA, PAWR, PCBP1, PCBP2, PCBP4, PCLO, PDCD6IP, PDHA1, PDHB, PDIA3, PDIA4, PDIA6, PDLIM1, PDLIM5, PDLIM7, PFKL, PFKP, PFN1, PGAM1, PGK1, PGM3, PGRMC1, PGRMC2, PHB1, PHB2, PHGDH, PICALM, PIEZO2, PKM, PLAC9, PLAT, PLEC, PLEK, PLG, PLIN3, PLOD1, PLOD2, PLS3, POSTN, PPIA, PPIB, PPP1CA, PPP1CB, PPP1R12A, PPP2CB, PPP2R1A, PPP2R2D, PRDX1, PRDX2, PRDX3, PRDX5, PRDX6, PRKAA1, PRKAR1A, PRKDC, PRPF19, PRPF6, PRSS23, PSIP1, PSMC1, PSMC2, PSMC3, PSMC5, PSMC6, PSMD1, PSMD11, PSMD12, PSMD13, PSMD14, PSMD2, PSMD3, PSMD6, PSMD7, PTBP1, PTGES3, PTGIS, PTGS2, PTPN12, PTRH2, PTX3, PXDN, PXN, PYCR1, PYGB, PZP, QARS1, QSOX1, RAB10, RAB1A, RAB21, RAB2A, RAB5C, RAB7A, RAC1, RAC2, RACK1, RAD23B, RAI14, RALA, RAN, RANBP1, RAP1B, RARS1, RASGRF2, RBBP4, RBM14, RBMX, RBP4, RCC1, RCN1, RCN3, RECQL, RHOA, RHOC, RNF220, RPL10A, RPL11, RPL12, RPL13, RPL13A, RPL14, RPL15, RPL17, RPL18, RPL18A, RPL19, RPL21, RPL22, RPL23, RPL23A, RPL24, RPL26, RPL26L1, RPL27, RPL27A, RPL28, RPL29, RPL3, RPL30, RPL31, RPL32, RPL34, RPL35, RPL35A, RPL36, RPL36AL, RPL37A, RPL38, RPL39, RPL4, RPL5, RPL6, RPL7, RPL8, RPL9, RPLP0, RPLP1, RPLP2, RPN1, RPN2, RPS10, RPS11, RPS12, RPS13, RPS14, RPS15, RPS15A, RPS16, RPS19, RPS2, RPS20, RPS23, RPS24, RPS26, RPS27, RPS27A, RPS27L, RPS28, RPS29, RPS3, RPS3A, RPS4X, RPS4Y1, RPS5, RPS6, RPS7, RPS8, RPSA, RRAS, RRBP1, RSF1, RSL1D1, RSU1, RTCB, RTN4, RTRAF, RUVBL2, S100A10, S100A11, SAMD9L, SAR1A, SARNP, SBDS, SCCPDH, SCUBE3, SDHA, SEC13, SEC23A, SEC24D, SEC31A, SEC61A1, SEC61B, SEPTIN10, SEPTIN11, SEPTIN2, SEPTIN7, SEPTIN9, SERBP1, SERPINA5, SERPINA7, SERPINB7, SERPINC1, SERPIND1, SERPINE1, SERPINE2, SERPINF1, SERPINH1, SET, SF3B1, SFPQ, SFRP1, SFXN1, SH3BGRL3, SH3GL1, SH3PXD2B, SHMT2, SLC25A1, SLC25A3, SLC25A4, SLC25A5, SLC25A6, SMARCA5, SMARCC2, SMARCE1, SMC1A, SND1, SNRPB, SNRPC, SNRPD1, SNRPD3, SNRPF, SNX3, SNX6, SPANXB1, SPTAN1, SPTBN1, SQSTM1, SRP14, SRPRB, SRPX, SRPX2, SRSF10, SSR1, SSR3, SSR4, STAT1, STOML2, STRAP, STT3A, STT3B, SULF1, SUN2, SVIL, SYNCRIP, SYNPO, TAGLN, TAGLN2, TAGLN3, TARS1, TAX1BP3, TCOF1, TCP1, TF, TFG, TFPI2, TFRC, TGFB1I1, TGFBI, TGM2, THBS1, THBS2, THRB, THSD4, TIAL1, TIMP3, TINAGL1, TLCD5, TLN1, TMED10, TMEM109, TMEM132C, TMEM33, TMEM43, TMOD2, TMOD3, TMPO, TMSB10, TMSB4X, TMX3, TNC, TNNT2, TNR, TOP1, TOP2B, TOR1AIP1, TP53BP1, TPD52L2, TPM1, TPM3, TPM4, TPP1, TPR, TRIM25, TRIM28, TRIM72, TRIOBP, TSPO, TUBA1A, TUBA1C, TUBA4A, TUBAL3, TUBB1, TUBB2A, TUBB3, TUBB4A, TUBB4B, TUBB6, TUFM, TXN, TXNDC5, TXNRD1, U2AF1, U2AF2, UACA, UBA1, UBA52, UCHL1, UGDH, UGP2, USO1, USP14, USP29, USP35, VAPA, VASP, VAT1, VCAN, VCL, VCP, VDAC1, VDAC2, VIM, VNN1, VPS26A, VPS35, VTN, VWA1, VWA5B2, WDR1, XPC, XPO1, XRCC5, XRCC6, YBX1, YWHAG, YWHAQ, YWHAZ, ZNF185, ZNF469, ZNF641
Column: Table2.XLSX-Proteins-Ensembl_Gene_ID
Caption: Click here for additional data file

Genes (1002): A1BG, A2M, ABCD3, ABCF1, ACADVL, ACAT1, ACLY, ACO1, ACOT7, ACOT9, ACSL3, ACTA2, ACTB, ACTBL2, ACTC1, ACTG1, ACTL6A, ACTN1, ACTN4, ACTR1A, ACTR2, ACTR3, ADAMTS1, ADAMTS15, ADAMTSL1, ADAR, ADD1, ADH5, ADK, AEBP1, AFM, AFP, AGK, AGRN, AHCY, AHNAK, AHSA1, AHSG, AIMP1, AIMP2, AK3, AKR1C1, AKR1C2, ALB, ALDH18A1, ALDH1A3, ALDH1L2, ALDOA, ALYREF, ANGPTL4, ANKRD40, ANP32A, ANXA1, ANXA11, ANXA2, ANXA5, ANXA6, ANXA7, AP2A1, AP2B1, AP2M1, AP3B2, APEX1, APMAP, APOA1, APOB, APOC3, APOE, APOM, APRT, ARF3, ARF4, ARHGAP1, ARHGDIA, ARL1, ARL6IP5, ARL8A, ARPC1A, ARPC1B, ARPC2, ARPC3, ARPC4, ARPC5, ART1, ASPH, ATAD3C, ATIC, ATL3, ATP13A4, ATP1A2, ATP2A2, ATP5F1A, ATP5F1B, ATP5F1C, ATP5MF, ATP5MG, ATP5MK, ATP5PB, ATP5PD, ATP5PO, ATP6V1B2, ATXN2L, BAG2, BANF1, BAZ1B, BGN, BMP1, BPGM, BRD9, BTF3, BZW1, C1QBP, C3, C4A, C9, CALD1, CALM3, CALR, CALU, CAMK2D, CAND1, CANX, CAP1, CAPN2, CAPNS1, CAPRIN1, CAPZA1, CAPZA2, CAPZB, CARM1, CAST, CAV3, CAVIN1, CAVIN3, CBR1, CCDC80, CCDC88A, CCK, CCL20, CCN1, CCN2, CCT2, CCT3, CCT4, CCT5, CCT6A, CCT7, CCT8, CD44, CD55, CDC42, CDK2, CEBPD, CENPV, CFAP100, CFAP157, CFI, CFL1, CFL2, CHD4, CKAP4, CLEC3B, CLIC1, CLIC4, CLTA, CLTC, CMAS, CMPK1, CNIH4, CNKSR2, CNN1, CNN2, CNN3, CNNM4, CNOT12, COL12A1, COL16A1, COL18A1, COL1A2, COL22A1, COL3A1, COL4A1, COL4A2, COL4A3, COL5A1, COL5A2, COL6A1, COL6A2, COL6A3, COL8A1, COLGALT1, COMP, COMT, COPA, COPB1, COPB2, COPE, COPG1, COPS8, CORO1A, CORO1B, CORO1C, CORO2B, CPA1, CPB2, CPN1, CPNE1, CRIP2, CRYAB, CSDE1, CSE1L, CSRP1, CTNND1, CTPS1, CTSB, CTSL, CTTN, CUL4B, CXCL12, CXCL6, CYB5B, CYB5R3, DARS1, DBN1, DDB1, DDOST, DDX1, DDX17, DDX18, DDX19B, DDX39B, DDX3X, DDX5, DEK, DHX15, DHX34, DHX9, DLAT, DLST, DMBT1, DNAH2, DNAJA1, DNAJB4, DNAJC10, DNM1L, DPM1, DPYSL2, DPYSL3, DST, DSTN, DYNC1H1, DYNC1I2, DYNC1LI1, DYNC1LI2, DYNLL1, ECHDC1, ECI2, EEF1A1, EEF1B2, EEF1D, EEF1G, EEF2, EFEMP1, EGFL7, EGLN3, EHD1, EHD2, EHD3, EHD4, EIF1, EIF2S3, EIF3CL, EIF3D, EIF3I, EIF4A1, EIF4A3, EIF4G1, EIF4G3, EIF4H, EIF5A, EIF5B, ELOB, EMILIN1, EMILIN2, EML6, ENAH, ENDOD1, ENO1, ENO3, EPB41, EPRS1, ERGIC1, ERLIN1, ETFA, EWSR1, F2, F5, FAF2, FAM114A1, FAM120A, FARSA, FASN, FBL, FBLN1, FBLN2, FBN1, FBN2, FERMT2, FERMT3, FGF2, FGL2, FHL1, FHL2, FHOD1, FKBP10, FLII, FLNA, FLNB, FLNC, FN1, FNDC3B, FSCN1, G0S2, G3BP1, G6PD, GALK1, GALNT1, GALNT2, GANAB, GAPDH, GAR1, GARS1, GATA4, GBE1, GBF1, GC, GDF15, GDF6, GDI1, GEMIN2, GFPT1, GGACT, GIT1, GLG1, GLUD1, GNA14, GNAI2, GNB4, GNG12, GORASP2, GPX1, GPX3, GREM1, GRHPR, GSN, GSTK1, GSTO1, GSTP1, GYS1, H1-0, H1-1, H1-10, H1-2, H1-4, H1-5, H2AC21, H2AC25, H2AX, H2AZ2, H2BC18, H2BC21, HABP2, HADHA, HADHB, HAPLN1, HBD, HDGFL3, HDLBP, HGF, HINT1, HLA-B, HLA-C, HM13, HMCN1, HMGA1, HMGA2, HMGB1, HMGB2, HMGN1, HMGN2, HMGN3, HNRNPA0, HNRNPA1, HNRNPA2B1, HNRNPA3, HNRNPAB, HNRNPC, HNRNPD, HNRNPF, HNRNPH1, HNRNPH2, HNRNPH3, HNRNPK, HNRNPL, HNRNPM, HNRNPR, HNRNPU, HP1BP3, HSD17B10, HSD17B12, HSD17B4, HSP90AA1, HSP90AB1, HSP90B1, HSPA1B, HSPA5, HSPA8, HSPA9, HSPB1, HSPB6, HSPD1, HSPE1, HSPG2, HTRA1, HTRA3, HYOU1, IARS1, IDH2, IFI16, IGF2, IGF2BP3, IGFBP2, IGFBP3, IGFBP4, IGFBP7, IKBIP, IL1B, ILF3, ILK, IMMT, INF2, IPO7, IQGAP1, ITGB1, ITIH2, ITIH3, ITIH4, KDELR2, KHDRBS1, KHSRP, KIF5B, KLC1, KLHL40, KNG1, KPNB1, KRAS, KRT1, KRT10, KRT18, KRT2, KRT7, KRT9, KTN1, LAMA1, LAMA4, LAMA5, LAMB1, LAMB2, LAMC1, LARS1, LASP1, LDHA, LDHB, LGALS1, LGALS3, LIMA1, LIMCH1, LIMS1, LIN54, LIPG, LMAN1, LMNA, LMNB1, LMNB2, LMO7, LOX, LOXL2, LPP, LPXN, LRPPRC, LRRC17, LRRC59, LTBP1, LTBP4, LTF, MACF1, MACROH2A1, MACROH2A2, MAFF, MAGT1, MANF, MAP1A, MAP1B, MAP1LC3B, MAP1S, MAP4, MAP7D1, MAP7D3, MARS1, MATN2, MATR3, MBOAT7, MCTS1, MDH2, MECP2, MEST, METAP1, MFAP2, MFGE8, MGP, MGST1, MGST3, MIF, MMP1, MOGS, MPEG1, MPRIP, MREG, MRPS11, MSN, MT-CO2, MT1X, MTCH2, MUC19, MVP, MYADM, MYCBP2, MYH10, MYH11, MYH14, MYH7, MYH9, MYL12B, MYL6, MYL9, MYO1B, MYO1C, MYO1D, MYO1E, MYO5A, MYO6, MYOF, NACA, NAMPT, NANS, NAP1L1, NARS1, NDUFA13, NEFM, NES, NEXN, NFIX, NIBAN1, NIBAN2, NID1, NID2, NLRP14, NME2, NMT2, NONO, NOP56, NOP58, NPM1, NQO1, NSF, NT5E, NUCLEOLIN, NUDC, NUDT21, NUMA1, NUP35, NUP62, OAT, OCIAD2, OLA1, OSTC, OTOF, OTUB1, OXSR1, P4HA1, P4HA2, P4HB, P4HTM, PA2G4, PABPC1, PAFAH1B2, PAICS, PALLD, PALM2AKAP2, PAPSS2, PARP1, PARVA, PAWR, PCBP1, PCBP2, PCBP4, PCLO, PDCD6IP, PDHA1, PDHB, PDIA3, PDIA4, PDIA6, PDLIM1, PDLIM5, PDLIM7, PFDN6, PFKL, PFKP, PFN1, PGAM1, PGK1, PGM3, PGRMC1, PGRMC2, PHB1, PHB2, PHGDH, PICALM, PIEZO2, PKM, PLAC9, PLAT, PLEC, PLEK, PLG, PLIN3, PLOD1, PLOD2, PLS3, POLR2A, POSTN, PPIA, PPIB, PPP1CA, PPP1CB, PPP1R12A, PPP2CB, PPP2R1A, PPP2R2D, PRDX1, PRDX2, PRDX3, PRDX5, PRDX6, PRKAA1, PRKAR1A, PRKDC, PRPF19, PRPF6, PRPF8, PRSS1, PRSS23, PSIP1, PSMC1, PSMC2, PSMC3, PSMC4, PSMC5, PSMC6, PSMD1, PSMD11, PSMD12, PSMD13, PSMD14, PSMD2, PSMD3, PSMD6, PSMD7, PTBP1, PTGES3, PTGIS, PTGS2, PTPN12, PTRH2, PTX3, PXDN, PXN, PYCR1, PYGB, PZP, QARS1, QSOX1, RAB10, RAB1A, RAB21, RAB2A, RAB5C, RAB7A, RAC1, RAC2, RACK1, RAD23B, RAI14, RALA, RAN, RANBP1, RAP1B, RARS1, RASGRF2, RBBP4, RBM14, RBMX, RBP4, RCC1, RCN1, RCN3, RECQL, RHOA, RHOC, RNF220, RNH1, RPL10A, RPL11, RPL12, RPL13, RPL13A, RPL14, RPL15, RPL17, RPL18, RPL18A, RPL19, RPL21, RPL22, RPL23, RPL23A, RPL24, RPL26, RPL26L1, RPL27, RPL27A, RPL28, RPL29, RPL3, RPL30, RPL31, RPL32, RPL34, RPL35, RPL35A, RPL36, RPL36AL, RPL37A, RPL38, RPL39, RPL4, RPL5, RPL6, RPL7, RPL7A, RPL8, RPLP0, RPLP1, RPLP2, RPN1, RPN2, RPS10, RPS11, RPS12, RPS13, RPS14, RPS15, RPS15A, RPS16, RPS17, RPS18, RPS19, RPS2, RPS20, RPS23, RPS24, RPS25, RPS26, RPS27, RPS27A, RPS27L, RPS28, RPS29, RPS3, RPS3A, RPS4X, RPS4Y1, RPS5, RPS6, RPS7, RPS8, RPS9, RPSA, RRAS, RRBP1, RSF1, RSL1D1, RSU1, RTCB, RTN4, RTRAF, RUVBL1, RUVBL2, S100A10, S100A11, SAMD9L, SAR1A, SARNP, SBDS, SCCPDH, SCUBE3, SDHA, SEC13, SEC23A, SEC24D, SEC31A, SEC61A1, SEC61B, SEPTIN10, SEPTIN11, SEPTIN2, SEPTIN7, SEPTIN9, SERBP1, SERPINA10, SERPINA5, SERPINA7, SERPINB7, SERPINC1, SERPIND1, SERPINE1, SERPINE2, SERPINF1, SERPINF2, SERPINH1, SET, SF3B1, SFPQ, SFRP1, SFXN1, SH3BGRL3, SH3GL1, SH3PXD2B, SHMT2, SLC25A1, SLC25A3, SLC25A4, SLC25A5, SLC25A6, SLC39A7, SMARCA5, SMARCC2, SMARCE1, SMC1A, SND1, SNRPB, SNRPC, SNRPD1, SNRPD3, SNRPF, SNX3, SNX6, SPANXB1, SPTAN1, SPTBN1, SQSTM1, SRP14, SRPRB, SRPX, SRPX2, SRSF10, SSR1, SSR3, SSR4, STAT1, STOML2, STRAP, STT3A, STT3B, SULF1, SUN2, SURF4, SVIL, SYNCRIP, SYNPO, TAGLN, TAGLN2, TAGLN3, TARS1, TAX1BP3, TCOF1, TCP1, TF, TFG, TFPI2, TFRC, TGFB1I1, TGFBI, TGM2, THBS1, THBS2, THRB, THSD4, TIAL1, TIMP3, TINAGL1, TLCD5, TLN1, TMED10, TMEM109, TMEM132C, TMEM33, TMEM43, TMOD2, TMOD3, TMPO, TMSB10, TMSB4X, TMX3, TNC, TNNT2, TNR, TOP1, TOP2B, TOR1AIP1, TP53BP1, TPD52L2, TPI1, TPM1, TPM3, TPM4, TPP1, TPR, TRIM25, TRIM28, TRIM72, TRIOBP, TSPO, TUBA1A, TUBA1C, TUBA4A, TUBAL3, TUBB, TUBB1, TUBB2A, TUBB3, TUBB4A, TUBB4B, TUBB6, TUFM, TXN, TXNDC5, TXNRD1, U2AF1, U2AF2, UACA, UBA1, UBA52, UCHL1, UGDH, UGP2, USO1, USP14, USP29, USP35, VAPA, VARS1, VASP, VAT1, VCAN, VCL, VCP, VDAC1, VDAC2, VIM, VNN1, VPS26A, VPS35, VTN, VWA1, VWA5B2, WDR1, XPC, XPO1, XRCC5, XRCC6, YBX1, YWHAE, YWHAG, YWHAQ, YWHAZ, ZKSCAN7, ZNF185, ZNF469, ZNF641, ZYX
Column: Table2.XLSX-Proteins-Gene_Symbol
Caption: Click here for additional data file

Genes (102): ADAMTS1, ADAMTS15, ADAMTSL1, AGRN, AHSG, ANGPTL4, APOA1, APOB, APOC3, APOE, BGN, BMP1, CCDC80, CCL20, CCN1, CCN2, CLEC3B, COL12A1, COL16A1, COL18A1, COL1A2, COL22A1, COL3A1, COL4A1, COL4A2, COL4A3, COL5A1, COL5A2, COL6A1, COL6A2, COL6A3, COL8A1, COMP, CXCL12, CXCL6, EFEMP1, EGFL7, EMILIN1, EMILIN2, F2, F5, FBLN1, FBLN2, FBN1, FBN2, FGF2, FGL2, FN1, GDF15, GDF6, HABP2, HAPLN1, HGF, HMCN1, HSPG2, HTRA3, IGF2, IGFBP2, IGFBP3, IGFBP4, ITIH2, ITIH3, ITIH4, LAMA4, LAMA5, LAMB1, LAMB2, LAMC1, LIPG, LOXL2, LRRC17, LTBP1, LTBP4, MATN2, MFAP2, MGP, MMP1, NID1, NID2, PAFAH1B2, PLAT, PLG, POSTN, PTX3, PXDN, SCUBE3, SERPINC1, SERPIND1, SERPINE1, SERPINE2, SERPINF1, SFRP1, TFPI2, TGFBI, THBS1, THBS2, THSD4, TIMP3, TNC, VCAN, VTN, VWA1
Column: Table2.XLSX-ECM_and_Secreted_Factors-Ensembl_Gene_ID
Caption: Click here for additional data file

Genes (106): ADAMTS1, ADAMTS15, ADAMTSL1, AGRN, AHSG, ANGPTL4, APOA1, APOB, APOC3, APOE, APOM, BGN, BMP1, CCDC80, CCL20, CCN1, CCN2, CLEC3B, COL12A1, COL16A1, COL18A1, COL1A2, COL22A1, COL3A1, COL4A1, COL4A2, COL4A3, COL5A1, COL5A2, COL6A1, COL6A2, COL6A3, COL8A1, COMP, CXCL12, CXCL6, EFEMP1, EGFL7, EMILIN1, EMILIN2, F2, F5, FBLN1, FBLN2, FBN1, FBN2, FGF2, FGL2, FN1, GDF15, GDF6, GREM1, HABP2, HAPLN1, HGF, HMCN1, HSPG2, HTRA3, IGF2, IGFBP2, IGFBP3, IGFBP4, ITIH2, ITIH3, ITIH4, LAMA4, LAMA5, LAMB1, LAMB2, LAMC1, LIPG, LOXL2, LRRC17, LTBP1, LTBP4, MATN2, MFAP2, MGP, MIF, MMP1, NID1, NID2, PAFAH1B2, PLAT, PLG, POSTN, PTX3, PXDN, SCUBE3, SERPINC1, SERPIND1, SERPINE1, SERPINE2, SERPINF1, SERPINF2, SFRP1, TFPI2, TGFBI, THBS1, THBS2, THSD4, TIMP3, TNC, VCAN, VTN, VWA1
Column: Table2.XLSX-ECM_and_Secreted_Factors-Gene_Symbol
Caption: Click here for additional data file

Genes (1313): AADAC, AAMDC, ABCA2, ABCA8, ABCB1, ABCC3, ABCC9, ABCG1, ABCG2, ABLIM1, ACADL, ACE, ACKR4, ACOXL, ACP3, ACP7, ACSL4, ACSL5, ACSS1, ACSS3, ADAM19, ADAM33, ADAMTS12, ADAMTS13, ADAMTS15, ADAMTS17, ADAMTS19, ADAMTS2, ADAMTS4, ADAMTS6, ADAMTSL2, ADAMTSL3, ADAMTSL4, ADCY4, ADGRD1, ADGRG6, ADGRL1, ADGRL2, ADGRL3, ADGRL4, ADH1B, ADIRF, ADM, ADORA1, ADRA2A, AFAP1, AFAP1L2, AFF2, AFF3, AGMO, AGRN, AGTR1, AHI1, AHNAK2, AHR, AJM1, AK1, AKAP5, AKAP7, AKR1B10, AKR1C1, AKR1C2, AKR1C3, ALAD, ALCAM, ALDH18A1, ALDH1L2, ALDH3A1, ALDH3A2, ALDH5A1, ANGPTL5, ANK1, ANK2, ANK3, ANKFN1, ANKRD1, ANKRD13A, ANKRD18A, ANKRD18B, ANKRD29, ANKRD30B, ANKRD35, ANKRD50, ANKRD6, ANOS1, APOA1, APOE, APOL6, APOLD1, AQP1, AQP2, AQP5, ARAP3, AREG, ARHGAP20, ARHGAP21, ARHGAP25, ARHGAP28, ARHGAP29, ARHGDIB, ARHGEF2, ARHGEF28, ARHGEF3, ARHGEF35, ARID5A, ARL4C, ARL4D, ARMH4, ART4, ASIC1, ASS1, ASTN1, ASXL3, ATF7IP2, ATG3, ATL1, ATP10A, ATP2A2, ATP2B4, ATP8A1, ATP9A, ATRNL1, AUTS2, AXL, B3GALT1, B3GLCT, B3GNT7, B4GALNT3, BAALC, BACE2, BAIAP2L1, BAMBI, BCAT1, BCL6, BDNF, BEND6, BEX1, BEX4, BHLHE41, BMP2, BMP4, BOC, BRINP1, BRINP2, BRINP3, BRIP1, BST2, BTG2, C14orf132, C1QTNF1, C1QTNF6, C1S, C1orf21, C5orf46, C6, C6orf132, C6orf141, C8orf33, C8orf48, CA13, CABP1, CACNA1H, CACNA2D1, CACNA2D3, CACNB4, CADM1, CADM2, CADPS, CALB2, CAMK1D, CAMK2B, CAMK2D, CAMK2N1, CAMK4, CAMKK1, CAP2, CAPN5, CAPS, CARD11, CASK, CAV1, CAV2, CAVIN3, CAVIN4, CCBE1, CCDC102B, CCDC141, CCDC158, CCDC159, CCDC190, CCDC50, CCDC71L, CCDC80, CCDC85A, CCL20, CCN2, CCN4, CCND2, CCNJL, CCNYL1, CD109, CD163L1, CD248, CD274, CD36, CD4, CD68, CD74, CDC20, CDC42EP3, CDCA7, CDH10, CDH11, CDH4, CDH5, CDH8, CDK15, CDK20, CDKN2B, CDON, CECR2, CELF2, CELSR1, CERS4, CFAP210, CFAP263, CFH, CH25H, CHI3L1, CHI3L2, CHML, CIMAP3, CLCA2, CLCN3, CLGN, CLU, CMPK2, CNTN3, CNTNAP3, CNTNAP3B, COBLL1, COL11A1, COL14A1, COL21A1, COL4A1, COL4A3, COL4A4, COL4A5, COL4A6, COL5A3, COL6A3, COL6A6, COL8A1, COL8A2, COL9A2, COLEC12, COLGALT1, CORO2A, COXFA4L2, CP, CPEB2, CPM, CPXM2, CRACD, CRACR2A, CREB3L2, CREBRF, CREG1, CRISPLD1, CROT, CRY1, CSDC2, CSF1, CSF3, CSMD2, CSPG4, CSRP1, CTPS1, CTSC, CTSK, CTTNBP2, CX3CL1, CXADR, CXCL1, CXCL14, CXCL16, CXCL3, CXCL5, CXCL6, CXCL8, CXXC5, CYB561, CYB5A, CYLD, CYP1A1, CYP1B1, CYP24A1, CYP26B1, CYP27A1, CYP27C1, CYP4F11, CYP7B1, CYS1, CYSLTR2, CYTL1, DAAM2, DAB2, DACT2, DAG1, DAPK1, DAPK2, DAW1, DCHS1, DCPH1, DDIT4L, DENND2A, DEPDC7, DEPP1, DEPTOR, DESI2, DHRS9, DIO2, DIP2C, DIRAS1, DIRAS3, DLC1, DLGAP3, DLX1, DMPK, DNAAF11, DNAH11, DNAH2, DNAJB4, DNAJC12, DNAJC22, DNAJC6, DNM1, DOCK10, DOCK3, DOCK4, DOCK8, DOK6, DPF3, DPT, DPYSL3, DRD1, DSP, DUSP4, DYSF, EBF1, EBF2, EBF3, ECM1, ECSCR, EDIL3, EDN1, EDNRA, EEIG1, EEPD1, EFHC2, EFNB2, EFR3B, EGFLAM, EGLN3, EGR2, EGR3, EHBP1L1, EHD3, EIF4E3, ELMO1, ELMOD1, ELN, ELOVL2, EMB, EMCN, EMILIN2, ENOX1, ENPEP, ENPP1, ENPP4, ENPP5, EPB41L4A, EPHA4, EPHA7, EPHB3, EPHX1, EPHX2, EPS8L2, ERBB4, ERCC2, EREG, ERG, ETS1, EVI2A, EYA1, EYA2, F2R, F5, F8, FABP4, FAIM2, FAM124A, FAM149A, FAM162B, FAM169A, FAM180A, FAM184A, FAM20A, FAM234B, FAM241A, FAM43A, FAR2, FAT3, FAXDC2, FBLN1, FBLN2, FBLN5, FBLN7, FBN2, FBXL7, FCGRT, FERMT3, FEZ1, FGD4, FGD5, FGF1, FGF12, FGF5, FGF7, FGFR2, FGL2, FHL2, FIBCD1, FJX1, FKBP5, FLNB, FLRT3, FMOD, FNBP1, FNDC1, FNDC4, FOXA2, FOXC2, FOXD1, FOXF2, FOXL1, FOXS1, FRAS1, FRK, FRMD3, FRMD4A, FRY, FSTL1, FUOM, FYCO1, FZD2, FZD4, FZD6, FZD7, FZD8, G0S2, GAA, GALNT1, GALNT13, GALNT5, GALNT6, GAP43, GAS1, GAS7, GATA4, GATA5, GATA6, GBP4, GCKR, GCNT1, GDA, GDF6, GDNF, GEM, GFOD1, GFRA1, GIMAP6, GIMAP8, GLDN, GLIS3, GMPR, GNA14, GNAI1, GNAZ, GNG2, GPC3, GPM6B, GPNMB, GPR153, GPR158, GPR180, GPR4, GPR63, GPRC5A, GPRC5C, GRAMD2B, GRB10, GREM1, GREM2, GRIA3, GRIK2, GRIK5, GRIP2, GSR, GSTM2, GSTM4, GSTM5, GUCY1A1, GULP1, H4C6, H6PD, HABP4, HAND2, HAS1, HBEGF, HECW1, HECW2, HEPH, HERC5, HEYL, HHIP, HHIPL1, HHIPL2, HIC1, HK2, HKDC1, HLF, HMCN1, HMOX1, HOMER2, HP, HPD, HRH2, HS3ST1, HS3ST3A1, HS3ST3B1, HSD11B1, HSD3B7, HSPA13, HSPA2, HSPB7, HTR2A, HTR2B, HTRA3, HUNK, HYDIN, ID2, ID4, IDUA, IFI30, IGF2BP1, IGF2BP2, IGFBP2, IGFBP4, IGFN1, IGSF1, IGSF3, IGSF9B, IKBIP, IL11RA, IL13RA2, IL15RA, IL18R1, IL1R1, IL24, IL33, IL33R, IL7, IL7R, INHBA, INHBB, INKA2, INO80C, INSC, INSYN1, IQCE, IQSEC1, IRAK3, IRF6, IRX5, ISLR, ISM2, ITGA10, ITGA4, ITGA5, ITGA6, ITGA8, ITGBL1, ITM2A, ITPRIP, JAG1, JAKMIP2, JAKMIP3, JAM2, JCAD, JDP2, JHY, KALRN, KANK2, KAZN, KBTBD8, KCNA2, KCNA4, KCNAB2, KCNB1, KCNC4, KCND3, KCNG1, KCNIP3, KCNJ12, KCNJ2, KCNJ8, KCNK1, KCNK2, KCNN4, KCNT2, KCTD12, KCTD16, KCTD20, KCTD8, KIAA0040, KIAA1549, KIAA1755, KIF13A, KIF13B, KIF18A, KIF7, KIT, KLHL3, KREMEN1, KRT18, KRT19, KRT7, KRT80, KRT86, KSR1, L3MBTL4, LACC1, LAMA2, LAMA3, LAMA5, LAMB3, LDB2, LEF1, LHX9, LIF, LIMCH1, LIMS2, LIPA, LIPG, LIPH, LMO4, LMX1B, LNX1, LONRF2, LONRF3, LOXL2, LOXL3, LOXL4, LPAR1, LPCAT2, LRATD2, LRFN5, LRIG1, LRIG3, LRP12, LRP1B, LRP4, LRRC32, LRRC37A3, LRRK1, LRRK2, LRRN1, LRRN4CL, LRRTM4, LSAMP, LTC4S, LTF, LTK, LUM, LY6K, LY75, LYNX1, LYPD1, LYSMD3, LZTS3, MACF1, MACIR, MACROD2, MAMDC2, MAN1A1, MAN1C1, MAN2A1, MAOA, MAOB, MAP1LC3A, MAP2, MAP6, MAPK10, MAPK13, MARCKS, MARK1, MATN2, MB21D2, MBNL3, MCAM, MDGA1, MDK, MEF2C, MEGF10, MEGF6, MEGF9, MELTF, MEOX2, MEST, METTL24, MFAP3L, MGAT3, MGAT5, MGLL, MLC1, MLPH, MMP1, MMP15, MMP3, MMRN2, MOCS1, MOGS, MOK, MPP4, MPPED2, MRO, MSI2, MSX1, MT1E, MT1F, MT1M, MT1X, MT2A, MTCL3, MTHFD2, MTMR2, MTSS1, MTURN, MX1, MX2, MXRA5, MYCT1, MYH10, MYH13, MYH14, MYLIP, MYO18A, MYO1B, MYO7A, MYOCD, MYOM3, MYPN, MYRIP, N4BP3, NAALADL2, NACAD, NALCN, NAMPT, NAP1L3, NATD1, NBEA, NCAM1, NCAM2, NCEH1, NDP, NDRG2, NDRG4, NEBL, NEDD4, NEDD9, NEFM, NEGR1, NEK7, NEO1, NETO2, NFASC, NFATC1, NFIX, NGEF, NHSL3, NIBAN1, NINJ1, NKAIN3, NKX2-5, NLGN1, NLGN4X, NME5, NMNAT2, NOD2, NOVA1, NOX4, NPAS2, NPR3, NPTX1, NPTX2, NPTXR, NPY1R, NR2F2, NRG2, NRGN, NRK, NRXN3, NSG1, NT5DC2, NTF3, NTN1, NTN4, NTNG2, NTRK2, NTSR1, NUAK1, NUDT10, OAS2, OLFM1, OLFML2A, OLFML3, OSR1, OSTC, OSTN, OXTR, P2RY1, P3H2, PALD1, PALLD, PALM, PALM3, PAM, PARM1, PATJ, PAWR, PAX7, PBX3, PC, PCDH1, PCDH10, PCDH17, PCDH20, PCDH7, PCDHAC2, PCDHB16, PCDHB8, PCDHGA10, PCDHGA11, PCDHGA9, PCDHGB7, PCDHGC3, PCDHGC5, PCOLCE2, PCYT1B, PDE10A, PDE3A, PDE3B, PDE4D, PDE5A, PDE7B, PDGFC, PDGFD, PDGFRA, PDGFRL, PDK3, PDLIM1, PDLIM5, PDPN, PDZD2, PDZD4, PEAR1, PEG3, PER3, PEX11A, PGM2L1, PGR, PHEX, PHGDH, PHLDA3, PIEZO2, PIK3C2B, PIK3R2, PITPNM3, PLA2G2A, PLA2G5, PLAAT3, PLAT, PLAU, PLBD1, PLCD1, PLCD3, PLCE1, PLCXD3, PLEKHA4, PLEKHA6, PLEKHG1, PLOD2, PLPP3, PLPPR4, PLS1, PLTP, PLXDC2, PLXNA4, PLXNB3, PLXND1, PMAIP1, PNMA8B, PODN, POLR3G, POPDC2, POSTN, POU2F2, PPARGC1A, PPFIBP2, PPIL6, PPL, PPM1L, PPP1R13L, PPP1R14C, PPP1R1B, PREX2, PRICKLE1, PRKAA2, PRKAG2, PRKAR2B, PRKN, PRNP, PROCR, PROS1, PRR15, PRR5, PRSS12, PRSS3, PRTFDC1, PSAT1, PSD3, PSG4, PSG5, PSTPIP1, PTCHD4, PTGDS, PTGER3, PTGER4, PTGFR, PTGIS, PTGR1, PTGS2, PTHLH, PTK2B, PTPRE, PTPRF, PTPRN2, PTPRQ, PTPRS, PTPRU, PTTG1, PTX3, PVR, PYCARD, PYCR1, QPCT, RAB11FIP1, RAB3A, RAB3B, RAB7B, RALGAPA2, RAMP1, RAPH1, RARRES2, RASGEF1B, RASSF5, RBM24, RBM47, RBP1, RCAN2, RDH10, RECK, REEP2, RELN, RELT, REPS2, RESF1, RFTN2, RGMA, RGMB, RGN, RGS11, RGS3, RGS7, RHOU, RIMS1, RIPK4, RNASE1, RNASE4, RNF112, RNF128, RNF152, RNF180, RNF43, ROM1, RORB, RRAD, RSAD2, RSPO2, RTN4RL1, S100B, SALL1, SAMD11, SAMD5, SARM1, SAT1, SCARA3, SCD5, SCN1B, SCN2A, SCN3A, SCN8A, SCUBE3, SCX, SDC3, SEC14L6, SECTM1, SELENOP, SEMA3B, SEMA3D, SEMA4B, SEMA5A, SEMA6A, SEMA7A, SERINC2, SERPINA3, SERPIND1, SERPINE1, SERPINF1, SERTAD4, SESN3, SETBP1, SFRP1, SFRP4, SFXN2, SGCD, SGIP1, SGK1, SH3BP5, SH3RF2, SHC3, SHE, SHISA3, SHISAL1, SHMT2, SHOX2, SHROOM3, SIM2, SIPA1L2, SKAP2, SKIL, SLAIN1, SLC14A1, SLC16A14, SLC16A3, SLC16A4, SLC16A7, SLC17A9, SLC1A1, SLC1A4, SLC1A7, SLC22A3, SLC24A3, SLC26A4, SLC26A6, SLC2A1, SLC2A3, SLC35F2, SLC39A8, SLC43A2, SLC43A3, SLC47A1, SLC47A2, SLC6A11, SLC6A17, SLC7A1, SLC7A14, SLC7A2, SLC7A8, SLC8A1, SLC9A7, SLC9A9, SLCO3A1, SLIT2, SLIT3, SLITRK4, SMAD6, SMARCA2, SMOX, SNTA1, SOCS2, SOD3, SORBS1, SORBS2, SORL1, SOX11, SOX6, SOX8, SOX9, SPATA7, SPATS2L, SPHK1, SPOCK3, SPON1, SPON2, SPTBN4, SQSTM1, SRGAP3, SRGN, SRPX, SRSF12, SSPN, SSR3, SSTR1, SSTR2, SSX2IP, ST3GAL4, ST6GALNAC2, ST6GALNAC3, ST8SIA1, ST8SIA4, ST8SIA5, STAB1, STAC, STAMBPL1, STARD13, STARD4, STARD5, STC1, STC2, STEAP1, STEAP2, STK32C, STMN2, STON2, STOX2, STT3B, STXBP2, STYK1, SUGCT, SULF1, SULF2, SULT1B1, SULT1E1, SUSD2, SUSD5, SV2A, SYNC, SYNDIG1, SYNE3, SYNGR1, SYNPO, SYT14, SYT7, TACR1, TAGLN, TAL1, TANC1, TBC1D8, TBX2, TBX20, TBXAS1, TCEA3, TCF7, TDRD1, TEK, TENM2, TENT5C, TES, TFDP2, TFPI, TFPI2, TFRC, TGFB3, TGFBI, TGM2, THBD, THBS1, THBS3, THNSL2, THRB, THSD4, THY1, TIMP3, TINAGL1, TIPARP, TIPE1, TIPE3, TK2, TLE2, TLE4, TLN2, TLX1, TMC1, TMC6, TMCC3, TMEM132B, TMEM150C, TMEM156, TMEM158, TMEM163, TMEM170B, TMEM200A, TMEM200C, TMEM204, TMEM229B, TMEM38A, TMOD1, TMOD2, TMT1A, TMTC1, TMTC2, TMX4, TNC, TNFRSF10D, TNFSF13B, TNFSF14, TNFSF15, TRABD2A, TRAF1, TRANK1, TRHDE, TRIM14, TRIM16, TRIM58, TRIM59, TRIM63, TRIM9, TRPA1, TRPC4, TRPC6, TRPS1, TSC22D1, TSGA10, TSHZ2, TSLP, TSPAN14, TSPAN7, TSPAN8, TSTD1, TTC9, TTYH2, TUB, TXNRD1, UACA, UBAP1, UBASH3B, UGCG, ULBP1, ULBP2, ULBP3, UNC5B, UNC5C, UST, VASH1, VASH2, VASP, VAV3, VCAM1, VCAN, VEGFA, VEGFC, VGLL3, VIPR1, VIT, VLDLR, VSTM4, VTN, VWA5A, VWCE, WDR17, WDR36, WHRN, WNK3, WNK4, WNT5A, WNT7B, WWC1, WWC3, XG, XPNPEP2, ZBTB20, ZBTB38, ZBTB47, ZBTB7C, ZCCHC24, ZEB2, ZFHX4, ZFPM1, ZHX2, ZMIZ1, ZNF175, ZNF185, ZNF208, ZNF219, ZNF521, ZNF608, ZNF667, ZNF697, ZNF704, ZNF727, ZSCAN18
Column: Table1.XLSX-DESeq2-Unnamed_0
Caption: Click here for additional data file

Paper: PMC10083504 (part 1 of 2)
